Gene lists read by software from the paper's tables and supplementary files (Rummagene). Names were converted to human gene symbols, whatever the organism studied; row order is not kept.

Genes (24): ABCC4, AQR, ATP11A, ATP2B1, AUTS2, CHN2, CTBP2, EYA2, FAM135B, FOXP1, GJA1, GRM3, KLF5, LDB2, LGSN, MRPL39, OXSM, PLXDC2, PPM1H, TMEM17, TMEM74, TNS3, WDR11, XG
Column: 12864_2018_5379_MOESM2_ESM.xlsx-Table_S1-Tabel_S1_The_Gene_Ontology_of_the_Candidate_Genes
Caption: this study. ATP11A, calcium voltage-gated channel subunit alpha1 C (CACNA1C), which were associated with 4**2**  Table S1 GO analysis of the candidate genes. Table S2 Biological pathways of the candidate genes. Table S3 All SNP information. (XLSX 1050 kb)

Genes (8): ABCC4, AQR, ATP2B1, CACNA1C, CTBP2, GJA1, GRM3, OXSM
Column: 12864_2018_5379_MOESM2_ESM.xlsx-Table_S2-Unnamed_0

Paper: PMC6318962
